Gene lists read by software from the paper's tables and supplementary files (Rummagene). Names were converted to human gene symbols, whatever the organism studied; row order is not kept.

Genes (1874): A2ML1, A4GALT, AAAS, AAMDC, AARS2, AARSD1, AASDH, ABAT, ABCA10, ABCA13, ABCA2, ABCA3, ABCA7, ABCC11, ABCC4, ABCC5, ABCC6, ABCD4, ABHD1, ABHD10, ABHD11, ABT1, ACACB, ACAD9, ACADS, ACIN1, ACO2, ACOT4, ACP2, ACSF3, ACSL1, ACTL7A, ACTL7B, ACTMAP, ACTN1, ACTRT2, ACVR1, ADA2, ADAM15, ADAM21, ADAMTS13, ADAMTS17, ADAMTS2, ADAMTS4, ADAMTS7, ADAMTS8, ADAMTSL3, ADARB1, ADCK2, ADCK5, ADCY10, ADCY7, ADGRA1, ADGRB1, ADGRB2, ADGRD1, ADGRE1, ADGRF3, ADGRG1, ADGRG4, ADGRG5, ADGRV1, ADNP2, ADRB2, ADSS1, AEBP1, AEN, AFP, AGAP2, AGFG2, AGPAT5, AGRN, AGT, AGXT, AHDC1, AHNAK2, AHSG, AIF1L, AJAP1, AKAP11, AKAP12, AKAP13, AKAP5, AKNA, ALDH16A1, ALDH3A1, ALMS1, ALOX15B, ALPK2, ALPP, ALS2CL, AMH, ANAPC2, ANGEL2, ANK1, ANK2, ANKK1, ANKLE1, ANKLE2, ANKMY1, ANKRD12, ANKRD24, ANKRD30B, ANKRD33, ANKRD35, ANKRD52, ANKRD53, ANKRD6, ANKRD62, ANKS1B, ANKS3, ANO1, ANO7, ANXA9, APBA3, APBB3, APC, APCDD1, APOBEC3H, APOBR, APOC3, APOL1, APOL5, AQP7, ARAP1, ARAP3, ARFRP1, ARHGAP17, ARHGAP23, ARHGAP24, ARHGAP26, ARHGAP30, ARHGEF10, ARHGEF10L, ARHGEF11, ARHGEF16, ARHGEF26, ARHGEF3, ARHGEF37, ARID3A, ARL10, ARL16, ARL5C, ARMC5, ARPC1B, ARSH, ARSL, ART5, ARVCF, ASAP2, ASB6, ASPRV1, ASTN1, ASTN2, ATF7IP, ATF7IP2, ATG2B, ATOH1, ATOSB, ATP10A, ATP12A, ATP13A2, ATP1A4, ATP2A3, ATP2B1, ATP2B3, ATP2C2, ATP6V0A2, ATP7B, ATP8B2, AXIN1, AXL, B3GNT8, B4GALNT2, B4GALNT4, BABAM1, BAG3, BAIAP3, BAK1, BANP, BBS2, BBS4, BCKDHA, BCL11A, BCL2A1, BCL2L15, BCOR, BDP1, BEND5, BEST1, BGN, BIRC5, BLK, BOC, BPI, BPIFB4, BRDT, BRICD5, BSG, BSN, BTBD8, BTN1A1, C10orf67, C10orf71, C11orf42, C11orf68, C12orf60, C16orf96, C17orf58, C19orf73, C1GALT1C1, C1orf159, C1orf174, C21orf58, C2CD2, C3orf18, C4orf33, C7orf57, C8G, C8orf48, CA14, CABLES2, CACNA1A, CACNA1D, CACNA1E, CACNA1G, CACNA1S, CACNB3, CADM3, CALCA, CAMK2B, CAMK4, CAMTA1, CAND2, CAPN14, CAPN15, CARD10, CARD9, CASKIN2, CASP10, CATIP, CATSPER1, CBR1, CBR3, CBX8, CCDC110, CCDC116, CCDC136, CCDC137, CCDC154, CCDC157, CCDC17, CCDC170, CCDC18, CCDC30, CCDC33, CCDC40, CCDC51, CCDC61, CCDC66, CCDC88B, CCDC88C, CCDC9, CCDC91, CCKAR, CCN2, CCNK, CCNT2, CCP110, CCT8L2, CD151, CD2, CD276, CD300E, CD33, CD82, CD8B, CD93, CDC123, CDC27, CDC42BPG, CDCP1, CDCP2, CDH15, CDH24, CDH3, CDH4, CDH6, CDHR1, CDHR4, CDHR5, CDK12, CDK13, CDK18, CDPF1, CDT1, CEACAM18, CELA3A, CELF4, CELSR2, CEMIP, CENPF, CEP126, CEP164, CEP170B, CEP295, CEP350, CEP72, CERCAM, CERS3, CERS5, CFAP46, CFAP69, CFAP77, CFHR3, CFTR, CHAT, CHDH, CHGB, CHPF, CHRNB1, CIBAR2, CIDEA, CIDEC, CIITA, CILP, CIMIP6, CINP, CLEC10A, CLEC3B, CLMP, CMKLR2, CNNM1, CNNM2, CNOT12, CNOT6, CNPPD1, CNR2, CNTLN, CNTRL, COL17A1, COL20A1, COL26A1, COL27A1, COL2A1, COL4A2, COL5A3, COL6A2, COL6A3, COL6A5, COL7A1, COLEC12, COMT, CORT, CPA4, CPAMD8, CPNE5, CPPED1, CPSF4, CPSF7, CRACD, CRB2, CRISPLD2, CRNKL1, CROCC, CRTAM, CRYBB3, CRYGB, CRYGD, CSF1, CSF3, CSPG4, CSRNP1, CSTPP1, CTBP2, CTC1, CTDSP1, CTSH, CTU2, CUEDC1, CUX1, CUX2, CXCL16, CXXC1, CXorf58, CYBA, CYBRD1, CYFIP1, CYP1B1, CYP2D6, CYP2D7, CYP2J2, CYSLTR1, CYTH3, DAAM1, DACT2, DAP, DAW1, DBN1, DCANP1, DCHS2, DCPS, DCSTAMP, DDI1, DDX51, DDX56, DDX60L, DENND1A, DENND1C, DENND2B, DENND4C, DEPDC5, DEPTOR, DEUP1, DFFB, DGCR6, DGCR6L, DGKE, DGLUCY, DHCR7, DHX37, DHX57, DIDO1, DIP2C, DLC1, DLG5, DMGDH, DMKN, DMRTB1, DMXL2, DNAAF2, DNAAF5, DNAH11, DNAH14, DNAH17, DNAH2, DNAH3, DNAH9, DNAI2, DNAI7, DNAJA1, DNAJB5, DNAJC11, DNAJC25, DNAJC30, DNAJC6, DNHD1, DOC2B, DOCK1, DOCK6, DPYSL4, DRC4, DRC7, DRD3, DSEL, DSP, DSPP, DST, DUSP5, DYNC2H1, EBF2, EBLN2, ECE2, EDA2R, EDAR, EDDM3A, EDN1, EEF1D, EFCAB13, EFCC1, EFEMP2, EHD1, EIF1AX, EIF3G, EIF4G1, EIF5B, ELAPOR1, ELF3, EMILIN2, EN2, ENPP3, ENPP7, ENTR1, ENTREP2, EP400, EPB41L1, EPB41L4B, EPCAM, EPHA1, EPHA10, EPHA2, EPHB4, EPN3, EPPK1, EPX, ERI2, ERN1, ESPL1, ETAA1, ETNK2, EVC, EVPL, EXD1, EXO1, EXOC3, EXOC4, EXOSC2, F10, FA2H, FAAP100, FAAP24, FAH, FAM149A, FAM151A, FAM161B, FAM167A, FAM180B, FAM181A, FAM187B, FANCE, FASN, FAT2, FAT3, FAT4, FBLIM1, FBLN2, FBN3, FBXO16, FBXO25, FBXO39, FBXO44, FCGBP, FCHSD1, FCMR, FCRLA, FDX2, FERMT1, FES, FETUB, FGD2, FGD5, FGF18, FGF21, FGFBP2, FGFR3, FHAD1, FHDC1, FHOD3, FIP1L1, FIRRM, FKTN, FLRT1, FMN2, FN1, FN3K, FNDC1, FNDC11, FNDC8, FOXA1, FOXB1, FOXE1, FOXRED2, FREM2, FREM3, FRMD1, FRMD6, FRRS1, FSIP2, FSTL4, FUT3, FUT7, FZD5, GABRD, GAK, GALNT18, GALNT8, GALNT9, GAREM2, GARIN1A, GARIN4, GARIN5B, GASK1A, GATA2, GATA5, GATD1, GATD3, GBF1, GCN1, GDF15, GDPD5, GEMIN4, GEMIN5, GFER, GGCT, GGH, GHSR, GIGYF1, GIMAP2, GIPR, GJA3, GJB7, GLI1, GLI2, GLRA2, GMEB2, GNB1L, GNB3, GNG11, GOLGA4, GOLGA5, GP1BA, GP6, GPATCH1, GPC1, GPER1, GPLD1, GPR142, GPR146, GPR148, GPR149, GPR153, GPR162, GPR37, GPR85, GPRIN2, GPS1, GRAMD4, GREB1, GRIN3B, GRM1, GRM3, GRM6, GRM7, GRWD1, GSAP, GSDMA, GSTZ1, GSX2, GTPBP3, GUCA1B, GUCY1A1, GUCY2D, GYG2, GZMA, H1-7, H6PD, HABP2, HACL2, HAP1, HAPLN3, HAS3, HASPIN, HDAC10, HEG1, HEMK2, HEXA, HEXD, HHAT, HHATL, HHIPL2, HIF3A, HINFP, HIP1R, HIVEP3, HK1, HLA-DQB1, HMBS, HMGCL, HMMR, HOXA7, HOXA9, HOXB3, HOXC10, HOXD12, HPCAL4, HPS1, HS3ST1, HSBP1L1, HSD3B1, HSP90AB1, HSPB7, HSPG2, HTR1A, HTT, HYKK, IBSP, ICAM1, ICE1, ICOSLG, IFIT2, IFNK, IFNL2, IFT54, IFT74, IGDCC4, IGFN1, IGSF1, IGSF10, IGSF5, IGSF9B, IHO1, IKBKE, IL10RA, IL16, IL17RE, IL17REL, IL1RN, IL33R, IL4R, INCENP, ING1, INMT, INPP4A, INPP5B, INPP5E, INPP5J, INSYN1, INTS1, INTS11, INTS6L, INTS9, INVS, IPO13, IQCN, IQGAP2, IQGAP3, IQSEC1, IRAG1, IRAK1, IRAK2, IRAK4, IRF7, ISG15, ISG20, ISL1, ITGA11, ITGA4, ITGA9, ITGB2, ITIH5, ITPR3, ITPRID1, ITPRIPL1, IYD, IZUMO2, JADE2, JAG1, JMJD4, JMJD7-PLA2G4B, JSRP1, KANK1, KANK4, KATNAL2, KATNIP, KCNE4, KCNF1, KCNG4, KCNJ12, KCNJ2, KCNK10, KCNK6, KCNN2, KCNN3, KCTD20, KDM2B, KDM5B, KEAP1, KHDRBS2, KHK, KIAA0586, KIAA1217, KIAA1614, KIAA1671, KIAA1755, KIF19, KIF1A, KIF20B, KIF22, KIF25, KIF2B, KIF2C, KIF7, KLF16, KLF17, KLHDC7A, KLHL17, KLHL25, KLHL30, KLK10, KLK14, KLK7, KLK9, KPNA7, KRABD3, KREMEN1, KRI1, KRT12, KRT2, KRT32, KRT35, KRT36, KRT37, KRT38, KRT71, KRT83, KRT84, KRTAP1-4, KRTAP24-1, KRTAP4-2, KRTAP5-10, KRTAP5-4, KRTAP9-1, KSR2, KY, KYNU, L1TD1, L3MBTL3, LAMA2, LAMA3, LAMA5, LAMB3, LAMB4, LAMC3, LAMP5, LAMTOR5, LARGE1, LARP6, LATS2, LCN15, LCN8, LDLR, LDLRAP1, LEPROTL1, LGALS16, LGI4, LGR6, LHB, LHPP, LIAT1, LILRA4, LIMD1, LIMK2, LINS1, LITAF, LMAN1L, LMBR1, LMF2, LMNTD2, LMO2, LMO7, LMTK1, LMTK2, LONP1, LOXL2, LPAR2, LRFN2, LRIT2, LRP1, LRP2, LRP5, LRP8, LRPAP1, LRRC27, LRRC43, LRRC46, LRRC52, LRRC56, LRRC8E, LRRIQ4, LRRK1, LRRN1, LRRN4, LRTM3, LSG1, LSM3, LSP1, LTBP4, LTF, LTK, LURAP1L, LXN, LY9, LYNX1, LYPD2, LYPD5, LZTS2, MAB21L4, MACF1, MAF1, MAG, MAGEA10, MAGEA4, MAGEC3, MAGEF1, MAMDC4, MAML1, MAML2, MAML3, MAMLD1, MAN1A1, MAN2B2, MAP1A, MAP1B, MAP1LC3B2, MAP3K4, MAPK11, MAPK15, MAPK8IP3, MAPKBP1, MARCHF4, MARCHF7, MARVELD3, MAST3, MAT1A, MBL2, MBOAT1, MCC, MCM3AP, MCM5, MCM7, MCMBP, MCOLN2, MCRS1, MDGA1, MDN1, MEAK7, MED9, MEFV, MEGF11, MELK, MEN1, MEP1A, MEPCE, METTL4, MEX3C, MFHAS1, MFSD6L, MGAM, MGAT5B, MGME1, MIA2, MIA3, MICAL2, MIDEAS, MINAR1, MINDY1, MINK1, MLC1, MLKL, MLST8, MMP17, MMP19, MMP27, MMP9, MMS19, MORN4, MPHOSPH8, MPND, MPP2, MRC2, MRGPRE, MRGPRX2, MRM3, MROH6, MRPL23, MRPL28, MRPL41, MRPL9, MRPS10, MRPS9, MSANTD3, MSGN1, MT4, MTCL1, MTG2, MTMR4, MTRF1L, MTRR, MUC2, MUC20, MUC4, MUC5B, MUS81, MVD, MYBPC2, MYH13, MYH3, MYH7B, MYH9, MYMK, MYO18A, MYO18B, MYO1C, MYO7B, MYO9B, MYOM2, MYOM3, MYOZ3, MYRF, N4BP3, NAA38, NAA60, NACAD, NAGPA, NAPRT, NAT2, NAV2, NAV3, NAXE, NBEAL2, NCAN, NCAPD2, NCOR2, NECAB3, NECTIN1, NEFM, NEO1, NEUROG2, NFATC1, NFKB2, NIBAN1, NIBAN2, NID2, NIPAL4, NKAIN4, NKTR, NKX1-2, NLGN1, NLGN2, NLRC4, NLRC5, NLRP13, NLRP2, NLRP3, NLRP4, NLRP6, NLRP7, NLRP9, NMRAL1, NMT1, NMUR2, NOA1, NOC2L, NOD1, NOD2, NOP14, NOP53, NOS2, NPC1, NPC1L1, NPHS1, NPHS2, NPTX1, NPY, NQO2, NR1H3, NR1I2, NRCAM, NRK, NRP2, NSD1, NSUN4, NTMT2, NTRK2, NUAK2, NUDT12, NUDT16, NUDT22, NUMA1, NUP153, NUP155, NUP210, NUP43, NXPH4, NYAP1, OAF, OAS1, OBSCN, OBSL1, OCA2, ODF4, OGDH, OLFM1, ONECUT2, OPLAH, OPN4, OPRD1, OPTN, OR10A6, OR10G3, OR10X1, OR11L1, OR13G1, OR13H1, OR1B1, OR1C1, OR1L8, OR1N1, OR2AE1, OR2B11, OR2C1, OR2D2, OR2K2, OR2Y1, OR4A5, OR4C11, OR4C16, OR4K1, OR4K2, OR4X1, OR51B2, OR51B5, OR51F1, OR51I1, OR51V1, OR52B4, OR52E2, OR52R1, OR56A4, OR5AS1, OR5B17, OR5B2, OR5B3, OR5F1, OR5H14, OR5I1, OR5M10, OR5M3, OR5T2, OR5W2, OR6C70, OR6K6, OR6N1, OR6P1, OR6S1, OR6Y1, OR7A17, OR7G1, OR7G3, OR8B4, OR8D1, OR8U3, ORAI1, OSBP2, OTOGL, OTOP1, OTOP3, OTUD6B, OVGP1, OXA1L, OXER1, P2RY13, P2RY2, PADI4, PAIP2B, PAPLN, PAQR9, PARP10, PARP4, PARVG, PASD1, PASK, PATL2, PATZ1, PAX2, PAX9, PBXIP1, PCDH12, PCDHAC1, PCDHAC2, PCDHB16, PCDHB4, PCDHB6, PCDHB8, PCDHGA8, PCDHGB1, PCDHGB4, PCDHGC4, PCK2, PCNT, PCNX1, PCNX3, PCSK6, PCSK7, PCSK9, PCTP, PDE6C, PDE9A, PDGFA, PDHA1, PDIA2, PDK2, PDLIM2, PDLIM4, PDLIM7, PDZD2, PDZRN4, PEAR1, PELO, PER1, PEX10, PFAS, PGAM5, PGLS, PGLYRP2, PGM5, PHACTR4, PHC1, PHETA2, PHKG1, PHRF1, PHTF2, PHYHIP, PIDD1, PIEZO1, PIEZO2, PIGF, PIGR, PIGZ, PIH1D1, PIK3AP1, PIK3R2, PIKFYVE, PILRB, PIP4K2B, PITPNM1, PITRM1, PKD1L2, PKMYT1, PKNOX1, PLA2G4D, PLCB3, PLCD3, PLEC, PLEKHG1, PLEKHH1, PLEKHH2, PLIN1, PLIN4, PLK2, PLOD2, PLPP4, PLSCR3, PLXNA1, PLXNA4, PLXNB2, PLXNB3, PML, PNLIPRP3, PNPLA2, PNPLA7, PODN, POLD1, POLE, POLH, POLQ, POLR2E, POLR3B, POLRMT, POM121L12, POR, PPAN-P2RY11, PPFIA3, PPFIA4, PPM1M, PPP1R14B, PPP1R21, PPP1R36, PPP1R3A, PPP5C, PPP6C, PPP6R2, PPRC1, PRCC, PRDM8, PRELP, PRF1, PRG2, PRICKLE2, PRICKLE4, PRIMA1, PRKAR1B, PRKCB, PRKCG, PRMT2IP, PRNP, PROC, PRODH, PROKR2, PRR5L, PRRC2B, PRRT2, PRSS38, PRSS57, PRUNE1, PRUNE2, PSAPL1, PSCA, PSEN2, PSMA4, PSMC6, PSMD13, PSMD5, PSMD8, PSPH, PTCH2, PTGDS, PTH2R, PTPN12, PTPN5, PTPRF, PTPRN2, PTPRS, PTPRU, PTX4, PUDP, PUM1, PVRIG, PWWP2B, PXDNL, PXYLP1, PYROXD1, PYY, R3HCC1, R3HCC1L, RAB38, RABL6, RAD21L1, RAD50, RADIL, RAPGEF1, RAPGEF3, RARA, RASGRF2, RASL12, RASSF7, RBBP6, RBM19, RBM20, RBM27, RBM33, RBM34, RBM47, RBM48, RBMXL2, RBMXL3, RECK, RECQL5, RELT, REM1, REP15, RERE, RESF1, REST, RET, RFWD3, RFX5, RFX8, RGL3, RGMA, RGS3, RHBDF2, RHPN2, RIBC2, RILPL1, RIN3, RIPK4, RIPOR3, RIT1, RNF123, RNF213, RNF40, RNH1, ROR1, ROR2, RP1L1, RPGRIP1, RPH3AL, RPP38, RPS2, RPS20, RPS26, RPS4X, RPS5, RPS6, RPS6KA1, RPS6KA2, RPS6KC1, RPTOR, RRAS, RRBP1, RREB1, RRM1, RRP7A, RTL1, RTL4, RTL8B, RTP1, RTP4, RYR3, S100Z, SACK1H, SALL3, SALL4, SAMD15, SAMD5, SARM1, SAXO1, SAXO4, SAXO5, SBNO2, SCAI, SCAP, SCARF1, SCN10A, SCN5A, SCRIB, SCUBE2, SDK1, SDK2, SDR39U1, SEC14L1, SEC14L4, SEC14L5, SEC16A, SEMA4B, SEMA5A, SEMA7A, SENP5, SERPINA7, SERPINB2, SERPINB7, SERPINB8, SERPINB9, SERPING1, SETD1B, SF3B2, SFI1, SFRP2, SFXN4, SGCZ, SH2B1, SH2D2A, SH2D7, SH3BP2, SH3BP4, SH3RF2, SH3TC1, SH3TC2, SHD, SHMT1, SHROOM3, SIGIRR, SIGLEC16, SIM2, SIRAL2, SIRT7, SIX6, SKIL, SLC12A5, SLC12A8, SLC13A3, SLC15A3, SLC16A13, SLC17A9, SLC18A3, SLC19A1, SLC1A7, SLC22A12, SLC22A16, SLC24A4, SLC25A10, SLC27A4, SLC28A1, SLC2A4, SLC30A9, SLC34A1, SLC35C1, SLC35G2, SLC35G6, SLC38A12, SLC38A2, SLC39A12, SLC39A13, SLC41A3, SLC45A4, SLC52A3, SLC5A11, SLC5A6, SLC6A8, SLC7A10, SLC7A7, SLC9A4, SLCO1C1, SLCO2A1, SLCO2B1, SLCO4A1, SLCO5A1, SLF2, SLIT3, SLK, SMARCA5, SMARCAD1, SMC4, SMCR8, SMG6, SMIM29, SMOX, SMR3B, SMTNL1, SMTNL2, SMYD3, SMYD4, SNAI1, SNAPC4, SNED1, SNN, SNX19, SNX8, SOCS6, SOHLH1, SP2, SPANXN1, SPATA13, SPATA2, SPATA31E1, SPATA33, SPECC1, SPECC1L, SPESP1, SPMIP8, SPOUT1, SPRYD4, SPTA1, SPTB, SPTBN2, SPTBN5, SQSTM1, SRP72, SRPK1, SRRM2, SRRT, SRSF2, SSC5D, SSH1, SSTR5, ST14, ST6GAL2, ST8SIA4, STAB1, STAB2, STAP2, STARD13, STK10, STK17A, STK31, STOX2, STXBP2, SUGP1, SULT2B1, SUN1, SUN5, SUPT6H, SV2C, SVEP1, SVIL, SYK, SYN2, SYNDIG1L, SYNE1, SYNE2, SYNE3, SYNM, SYT15, SYT3, SYT8, SYTL1, SYTL3, TACC2, TAF1B, TAF1C, TAF3, TAGLN, TAL1, TAMM41, TANC1, TAPBPL, TAS1R2, TAS2R42, TBC1D1, TBC1D2, TBC1D25, TBCD, TBL3, TBX2, TBX6, TCF20, TCF25, TCF4, TECR, TECTA, TEDC1, TEKT3, TELO2, TENM2, TES, TEX55, TFB1M, TFEB, TFIP11, TGFBR3, TGFBRAP1, TH, THAP10, THSD7B, THUMPD3, TIAM2, TIGD2, TJP2, TJP3, TK1, TLDC2, TLE6, TLN2, TMA16, TMC3, TMC4, TMC6, TMC8, TMCC2, TMCO4, TMCO6, TMED10, TMED2, TMED4, TMEM108, TMEM128, TMEM132A, TMEM132D, TMEM177, TMEM181, TMEM184A, TMEM198, TMEM25, TMEM38B, TMEM44, TMEM61, TMEM86B, TMEM91, TMEM94, TMIGD2, TMPRSS13, TMPRSS3, TMPRSS5, TMUB2, TNFRSF10D, TNFRSF11A, TNFRSF19, TNFRSF1A, TNFSF12, TNFSF14, TNK1, TNKS, TNN, TNRC18, TOGARAM2, TONSL, TOP1MT, TOP6BL, TOPAZ1, TOPORS, TOR2A, TOR3A, TP53, TPCN2, TPD52L3, TPPP, TPSG1, TRAF7, TRAK1, TRAP1, TRAPPC9, TRDN, TREX1, TRH, TRIM2, TRIM22, TRIM3, TRIM34, TRIM51, TRIM56, TRIM66, TRIM69, TRIO, TRIOBP, TRIP10, TRIT1, TRMO, TRNAU1AP, TRPC6, TRRAP, TSC2, TSC22D1, TSEN15, TSPAN32, TSSC4, TTC16, TTC3, TTC39A, TTF2, TTI2, TTLL3, TTLL4, TTLL8, TTLL9, TTN, TTYH2, TUBGCP6, TULP2, TULP4, TXNDC2, TXNRD2, TYW2, UAP1L1, UBASH3A, UBQLN3, UBR7, UBXN6, UCK1, UCP2, UHRF1, ULK1, ULK3, ULK4, UMODL1, UNC13A, UNC13D, URB1, URGCP, USH1G, USHBP1, USO1, USP10, USP17L2, USP2, USP20, USP26, USP29, USP33, USP44, USP45, USP49, VASH2, VAV2, VCAN, VCF1, VEZT, VMA12, VPS18, VPS50, VPS53, VPS9D1, VSIG10L, VTN, VWA3B, VWA5B1, VWF, WDFY4, WDR25, WDR36, WDR62, WDR73, WDR86, WDR87, WDR91, WDR93, WHRN, WIPF1, WNK2, WWC1, WWP2, XAF1, XIRP1, XIRP2, XPC, XYLT2, YEATS4, YIF1B, ZAN, ZBED4, ZBTB38, ZBTB40, ZBTB49, ZBTB7B, ZC3H3, ZCCHC14, ZEB1, ZFAND5, ZFHX3, ZFP41, ZFP62, ZFP91, ZFTRAF1, ZFYVE16, ZFYVE26, ZFYVE28, ZHX2, ZMYM1, ZNF10, ZNF100, ZNF138, ZNF142, ZNF16, ZNF177, ZNF181, ZNF185, ZNF205, ZNF214, ZNF215, ZNF227, ZNF229, ZNF239, ZNF280A, ZNF292, ZNF302, ZNF319, ZNF324, ZNF358, ZNF382, ZNF407, ZNF41, ZNF423, ZNF454, ZNF469, ZNF487, ZNF497, ZNF500, ZNF512B, ZNF530, ZNF534, ZNF536, ZNF568, ZNF57, ZNF574, ZNF579, ZNF598, ZNF606, ZNF607, ZNF628, ZNF646, ZNF668, ZNF671, ZNF681, ZNF687, ZNF695, ZNF7, ZNF71, ZNF716, ZNF724, ZNF737, ZNF777, ZNF778, ZNF804A, ZNF83, ZNF830, ZNF831, ZNF835, ZNF860, ZNF862, ZNF880, ZNF92, ZNHIT2, ZSCAN5C, ZZEF1
Column: pone.0101412.s007.xls-Small_Intestine-Unnamed_3
Caption: at a depth of 20 reads per SNV (all these SNVs are supplied in **file S1**)  Tables containing all tissue-specific SNVs from individual C.(XLS)  Click here for additional data file

Paper: PMC4077829 (part 12 of 15)
